Paper: PMC9606380
Source: Rummagene, which extracts columns of genes from supplementary tables. Genes are given as human symbols even where the study used another organism, and not in the table's order.

Column: 41467_2022_34069_MOESM4_ESM.xlsx-Supplementary_Fig_1g-Unnamed_2
Genes (5): FUT4, NANOG, PODXL, POU5F1, SOX2
